Source: Rummagene, which extracts columns of genes from supplementary tables. Genes are given as human symbols even where the study used another organism, and not in the table's order.

Genes (19): SRSF4, SF3A3, SRSF3, LOC102724594, SRSF9, SRSF2, SRSF5, SF3B2, SRSF7, DHX15, PRPF8, SF3B4, PUF60, SRSF1, SF3B3, SF3B1, SRSF10, SFPQ, U2AF2
Column: GGN2-4-2200019.nxml--Alternate_ID
Caption: uncover the underlying mechanisms behind increased circularization efficiency and expression of the actin intron **1**  Mass spectrophotometry results showing splicing factors binding to intronsSFPQU2AF2SRSF1PRPF8DHX15SRSF3PUF60SF3B2SRSF5SRSF10SF3B3SF3B1SRSF7SF3B4SRSF2SRSF4SF3A3U2AF1L5SRSF9

Paper: PMC10520416
